Gene lists read by software from the paper's tables and supplementary files (Rummagene). Names were converted to human gene symbols, whatever the organism studied; row order is not kept.

Genes (8): OLIG2, PROM1, PDLIM1, ALDH1A3, CD44, L1CAM, BMI1, SOX2
Column: cells-14-00562.nxml-Table_1-Marker

Paper: PMC12025403
